Paper: PMC13764178
Source: Rummagene, which extracts columns of genes from supplementary tables. Genes are given as human symbols even where the study used another organism, and not in the table's order.

Column: v1.xml-Table_1-Enzyme_Transporter
Genes (5): CYP2C9, CYP3A4, CYP2C19, CYP1A2, CYP2D6

Column: v1.xml-Table_2-Gene
Genes (6): VKORC1, CYP2D6, SLCO1B1, CYP3A5, CYP2C19, CYP2C9
